Source: Rummagene, which extracts columns of genes from supplementary tables. Genes are given as human symbols even where the study used another organism, and not in the table's order.

Genes (5): TET1, DNMT1, UHRF1, ARID1A, HDAC1
Column: fcell-09-643055.nxml--Name

Paper: PMC7957008
